Paper: PMC8020666 (part 5 of 8)
Gene lists read by software from the paper's tables and supplementary files (Rummagene). Names were converted to human gene symbols, whatever the organism studied; row order is not kept.

Column: pnas.2015855118.sd05.xlsx-LPS_4_ape-Hg_gene_id
Genes (645): DHRS9, TMEM134, TTC21A, PMM2, CMC2, TAGLN, BLTP3B, TCTN1, GRK6, TESC, SANBR, B3GNT8, COX17, ASTL, RCBTB2, APEH, ITGAX, GLIPR1, SIRT4, MICAL2, PXMP4, SKP2, ANKRD12, PXT1, TGOLN2, SOX13, EPN1, CYTH3, NABP1, CORO1C, YRDC, COX15, ARID4A, TRPV5, TRIM9, SPTBN1, ENC1, AMOTL2, NXT2, PRF1, RORA, AP2A1, MINDY3, SLC10A3, EGR3, PPIL3, KHK, DHX15, GPR15, MOV10, AZI2, CDK1, FASLG, RPGRIP1, EIF2AK2, HDX, ZC3H12D, COMMD9, GNB1L, TSPAN2, MAP1LC3A, SNRPB2, ABHD14A, RTP4, CHST12, ARHGDIB, GET1, CFAP58, MACC1, SLC37A2, HLA-DRA, LRP1, TFAP4, H2AC7, RAPSN, LPAR3, BRI3, PTEN, AP3M2, TPRG1L, GRN, GLT8D1, CDC34, LAMB1, LAMP3, PITPNM2, FGFR2, LYL1, ELK4, FGD6, RNF144A, SELENOK, ZNF516, GBGT1, PPRC1, SERPINB9, C17orf107, BTLA, YME1L1, FAM53C, CD101, PYROXD2, LRCH1, MVB12B, CTSZ, PLOD1, ACER3, REEP4, DCP1A, WTAP, IFT20, FCN1, RNF144B, PRAM1, LASP1, RGS12, GOLM1, SAMD9L, LMAN2L, TRAF3IP3, RHOT1, MANSC1, ZFAND2B, CFL2, GIN1, PEA15, TLR6, TMEM263, MGLL, RBP7, FICD, TNFRSF10C, DHX34, NECAB2, METTL4, EVI5, ZHX2, LY6E, RNPEPL1, NATD1, RBM11, USP3, PLXNB2, XKRX, PLEKHF2, FBXL5, CCDC117, MAP3K12, PDGFRL, B3GAT3, LRRC8A, MANBA, TSC22D2, PRSS36, HABP4, EFNA3, KCNJ15, KCNA2, CACNA2D2, PKIG, OXER1, DDIT4, SCARF2, INPP1, AVL9, KARS1, RNF112, RNF130, NAPB, CXCR2, MCOLN2, SPTB, PDK3, RHBDL1, B4GALT5, PLIN4, NEMP2, ADAD2, SPATA31G1, MAPK1IP1L, TCF4, RRM2B, KIF3C, TINF2, HERC5, POLR1G, LIF, RNF170, HVCN1, STAP1, HMOX1, ADAM9, RAB32, ASPH, HDAC6, TMEM229B, IDH3A, LRTOMT, TRIOBP, AXIN1, INTS3, STAT2, NUP188, PYCARD, NPC2, GLB1, MMAA, CACNA2D4, GIT1, NHLRC1, ZFP36L1, ST8SIA1, ZFP36, CARHSP1, KLHL21, IFNGR1, UBL4A, ACSS2, TIFAB, ABCC6, RRP12, ELF3, RAB37, TEF, RETREG3, POLR2G, ZNF652, TNF, MAN2B2, SLC66A1, SCN1B, SYTL3, TDRD6, PNOC, GSK3B, ABHD11, MYOF, ENTPD1, DNAJA1, C1orf35, LAG3, ZDHHC7, TRIM5, PPCDC, TLR10, ODF2L, COA6, ERAP2, CD300A, CR1, KCTD15, DLD, WWP2, PSMA4, DNMT3B, ACOT9, ZNF776, C1orf162, LRRC32, HBEGF, GLIS2, YEATS2, SEMA4B, ETV7, LDLRAP1, MFSD2A, PARP10, BCAT1, AGO1, CEP63, ACVR2A, MYDGF, VMA22, AIM2, ABHD12B, SNX6, MAPKAPK3, NEK6, UBTD2, REM2, BCL2A1, MARK3, VCAN, NAP1L3, ALS2, TNFRSF12A, PDK2, ARSK, THOC5, THNSL2, COPS4, HPS3, PDE4A, PPP1CB, NTAQ1, ZNF683, GDPD1, GPR18, ZNF48, SMYD2, AOC2, ARHGEF40, CSRNP1, CLTCL1, FMNL1, KMO, RBM8A, IL13RA1, CD83, CEP19, MTHFR, ZCCHC2, GADD45B, ALPK3, CLDND2, POLR3D, ATP1B3, DESI1, TXNDC17, STAMBPL1, ADSS1, ESF1, HDAC7, KIZ, ANKRD34B, IFI35, SLC25A37, TST, CHD2, AGPAT1, ZC3H7B, LACTB, ATG9B, DENND4A, RGS13, PHC2, ZBED8, BLVRA, CAPN12, CALCOCO2, MAD2L1BP, RAB34, CNPY3, ADNP2, CLEC11A, SEC16B, ANP32B, PABIR3, FUCA2, ZNF598, ADGRA2, ACOX1, ARPC1B, STXBP5, GSDMD, CALML4, CX3CR1, ZNFX1, SYN2, ITGA1, SLAMF7, RBKS, SIRPB2, STX6, NFE2L3, SRGN, SSBP1, DYRK1B, RHCG, ADAM15, DERL1, FGF2, TMC6, EZH2, SLC25A42, MAP3K19, MIS18BP1, ANGPTL6, RBCK1, ABCA9, NLRC4, SLC35F5, MPST, MRPL52, CRISPLD2, CTSK, FKBP5, UBA7, AP1S2, CCM2, ACOT8, GMPR, PPP4R1, OSBPL5, LRCH4, TRA2A, NECAP2, MROH6, SOD2, BTK, CALCRL, LIX1L, ZKSCAN3, ITLN2, HBG2, MPPE1, HDGFL3, NAA15, DNAAF1, FAM186B, ELAPOR1, CFP, HDGF, CTDSP2, MAPRE2, SYNJ2, S100A4, ARID4B, PLSCR4, PEX14, TMC8, DST, ARID5B, ALG11, CMTM3, LAMTOR1, TRIM3, RPS6KC1, FNDC3A, KLHDC8B, MACROH2A2, PRKAG2, DUSP5, TESMIN, SLC14A1, SP140, AMDHD2, FIBP, HAL, GABARAPL2, IL4, FCAR, KBTBD4, AIP, SLC24A4, NAPA, HSCB, LGALS3BP, ZBP1, FMR1, NT5C1B-RDH14, SMARCD3, IGFN1, TMX4, DGAT2, FAM20A, HIVEP1, RAB11FIP1, DHX36, TUBA1A, PHF11, CAB39, KRT86, CXCR1, PINK1, LUC7L2, MS4A2, GTF2B, PLCB2, IL10, DUSP7, PCTP, SELENOI, LDLR, ZBTB48, KIAA0408, TOLLIP, SHFL, TFEB, TAF12, SELENOO, MFNG, ABHD8, RDH5, FBXO9, TMEM64, ZNHIT6, SATB1, CYBA, TLR9, PLA2G7, BCL2L2, RYR1, NEDD4L, KIRREL2, KLF16, ITLN1, CAP1, OMG, STX10, GORASP1, TRIM22, DHRS7B, CHMP4B, PTGER4, VIPR1, MNDA, TNFSF13B, NFKBIL1, SLF1, ZC3H7A, BEGAIN, TCAP, KIAA0232, HELZ2, ABCE1, JPT1, ANAPC13, CDA, DPYSL2, MAP3K6, MEAF6, AOC3, TMEM9, FKBP15, SH3TC1, PNPT1, ANXA11, DHX57, RAB29, CFH, LPIN1, CLPP, WDTC1, SSH3, SLC44A1, ZKSCAN4, PIP5K1B, BCL2, CELF2, HMBS, CASP10, FAM53B, ZNF586, LDB1, PLCG2, IRAG2, CDK2, IFI44L, CLIC4, OSGEPL1, GUCA1B, SNTB2, FYCO1, ARAP3, IGFBP4, STK38L, MAP3K3, ZCCHC10, LFNG, BAIAP3, CLN6, ARMC7, PRKD2, C1GALT1, MBNL1, ANKRD50, BTG2, SCML4, KCNE3, SIRT2, LAMTOR4, NEXN, RNF135, SLC49A3, EVPL, UBAC1, SNX15, XRCC1, IQCE, ADTRP, SERPINB1, GNG2, ZBTB34, NAA25, TAB1, CHST14, ZDHHC12, AP1M1, KLF3, RAB36, LRRC4, ATP10A, ACTA2, YWHAH, KDM3B, PSTPIP1, SQOR, ASCC3, EYA3, GAB1, TMEM101, SH2D1B, BIN2, CIITA, HDAC5, CBFA2T3, FAM124B, ANP32A, FERRY3, HDGFL2, MELTF, UTP20, DHRS7, GNAI2, HDAC11, CCR3, SYNGR1, LRFN1, SH3BP1, LTA4H, TP53I11, TRAPPC2, CD48, SPATS2L, PRR3, MRPL17, COG1, ASGR2, BLOC1S1, DALRD3, AQP9, PELI3, HGF, KIAA0930, MAD2L2, PKN1, SIDT1, TTLL1, LGALS2, DFFB, ECRG4, HESX1, LIN7A, SLC27A2

Column: pnas.2015855118.sd05.xlsx-LPS_24_ape-Ensemble_gene_id
Genes (156): CDC25A, AOC2, RALB, CEP63, CD19, SMG9, DNAJC4, PMP22, FRMD4B, GGH, CSF3R, CCL13, NGFR, CPPED1, COL27A1, TP53I11, FCHO1, KLHL6, SNN, SLFN14, KIAA0232, TRPV5, MYBPC3, RCBTB2, SLCO5A1, ITGA1, SIGLEC14, INPP5D, SLC44A1, AHRR, SORCS3, JPH2, SIGLEC5, NEU4, ANKRD34B, FBN2, HDGFL3, PRPF40B, CD101, OXER1, LMNB1, APCDD1, HHLA2, LYL1, EZH2, EYA3, CXCL13, NAV1, PRKAG2, C5AR2, ATG16L2, SLC19A1, MINDY1, INHBB, RAPSN, HDGF, MYO1F, NHSL2, RASSF2, CNPY3, EDEM1, CYP1A1, IPO11, HEXB, H2AC7, KRT73, UBTD1, STX10, LIN7A, STAT6, ARVCF, FMNL2, EGR3, MARCHF3, FCHSD2, TYK2, FHL3, PISD, KRT72, ZBTB17, IVNS1ABP, SEC14L1, VPS9D1, EPHB2, CACNB4, CAMP, CEP112, ZNF438, CAMKK1, MAP1LC3A, ZCCHC12, SPRY1, ADTRP, NECAB2, SLPI, ACOX1, CLN5, ZFP36, C3orf62, ZDHHC19, ZC3H7A, NABP1, SLAMF7, CDKN1A, RHOV, SLC7A7, BTN2A2, FAM53C, ABCC6, DSN1, SGPP2, ANXA9, CD53, RND1, LYRM1, ANKRD13D, CFAP92, MICU1, RAB5A, WLS, CELF1, JAG1, WIPF1, IRAK2, ARAP3, CRHBP, CREB5, DHRS13, SLC25A13, AP1M2, IL17F, LRP12, WNT5B, SPINT2, ANAPC13, DGAT2, RAP1B, CYP46A1, LRCH4, BIN2, ASF1B, PINK1, BLVRA, C12orf42, SULT1B1, IL13RA1, CD9, SCN1B, GPR162, POLR3C, DUSP4, CASP5, HVCN1, SHKBP1, ORAI3, MANSC1

Column: pnas.2015855118.sd05.xlsx-LPS_24_ape-Hg_gene_id
Genes (155): CD101, COL27A1, BLVRA, PRPF40B, KRT73, NECAB2, CAMP, SMG9, ANKRD13D, SPINT2, DGAT2, RND1, ZDHHC19, HDGF, FMNL2, H2AC7, PINK1, CEP112, IL13RA1, DNAJC4, SLPI, AHRR, MAP1LC3A, PISD, HDGFL3, EGR3, RAB5A, MINDY1, EPHB2, CYP1A1, AOC2, CFAP92, EZH2, KLHL6, IRAK2, EYA3, SHKBP1, WNT5B, DUSP4, IPO11, CXCL13, ZNF438, CDC25A, SLC19A1, WLS, SNN, STAT6, MYO1F, ANXA9, CNPY3, ZBTB17, BIN2, C12orf42, ITGA1, HVCN1, VPS9D1, CD9, SLFN14, CASP5, NEU4, FHL3, LRCH4, ORAI3, CACNB4, LYL1, FCHO1, CD19, POLR3C, RASSF2, SULT1B1, CREB5, CPPED1, SIGLEC14, SIGLEC5, SLC44A1, ASF1B, CYP46A1, JAG1, PRKAG2, RAPSN, JPH2, RHOV, CEP63, CAMKK1, APCDD1, RAP1B, ZC3H7A, STX10, OXER1, NABP1, ADTRP, GGH, HEXB, HHLA2, NAV1, C3orf62, BTN2A2, ABCC6, WIPF1, SLC7A7, SPRY1, SLCO5A1, ACOX1, LYRM1, ATG16L2, RCBTB2, ANAPC13, SEC14L1, ARVCF, INHBB, CDKN1A, GPR162, CRHBP, LMNB1, SLC25A13, TP53I11, NHSL2, SORCS3, ARAP3, EDEM1, CD53, SLAMF7, TYK2, FCHSD2, AP1M2, DSN1, MICU1, KIAA0232, LRP12, TRPV5, SCN1B, MYBPC3, KRT72, FBN2, CSF3R, NGFR, RALB, FAM53C, IL17F, MANSC1, SGPP2, CCL13, ANKRD34B, CLN5, DHRS13, FRMD4B, ZFP36, C5AR2, CELF1, UBTD1, IVNS1ABP, INPP5D, LIN7A, ZCCHC12, PMP22

Column: pnas.2015855118.sd05.xlsx-GARD_4_ape-Ensemble_gene_id
Genes (379): PHC2, GAB3, SERPINB9, RASSF3, CDC42EP2, CD48, EVI2A, SLC1A3, PI4K2A, SPATA13, IDH1, HDGF, ST3GAL2, LIMK1, PFKFB2, RTP4, NEXN, FBXL5, LIPM, ZNF106, ODF2L, ANKRD39, RAB3GAP1, TMEM126B, KCNE3, SKP2, SPATS2L, EGLN1, PDK4, IL1A, MTF1, KYNU, BICD2, YME1L1, PDE4B, CDKN1B, TLCD1, LFNG, LDLR, SLC22A16, TBC1D2, RNF166, PTGER4, IRF2, SLF1, TRAFD1, CXCR1, ST14, ARSK, KLHDC8B, CEP63, SLC7A5, IL7, ELK4, HELB, CLIC4, CFL2, B4GALT5, NECAP2, WIPI2, ARHGAP17, ASRGL1, N4BP1, TSPAN16, GPR84, SNN, ARHGAP19, BRCA2, ZNF48, MYOF, NEK8, HPN, FNTB, MAP3K8, ABCA6, RBBP6, PRR5, SLC30A4, PRKD2, BTG2, CENPN, HIVEP1, MAPRE2, IL1B, SIRPB2, SUFU, SAMD9L, STX10, UBE2E1, SNX21, LPIN2, CASP7, NCKAP5L, EIF1, FAM53B, FCHO1, CD83, FGD6, GTF2B, PDGFRL, ASGR1, EGR3, RPS6KA4, ST3GAL6, PRF1, PEF1, DHX15, ADGRE1, FIBP, ADAD2, TIGD3, RNF113A, MCOLN2, TNFRSF8, HNRNPLL, RRBP1, BST2, HABP4, BCAP29, ABCD1, CMC2, ALDH1A2, SLC35A4, DENND4A, ZC3H12A, CSRNP1, KLHL21, OR52P1, ZBP1, HPS3, VAMP1, NFKB1, TSC22D2, GLI1, NT5C3A, TRIM5, TAGAP, KCNK6, CDK2, ELMO2, HIVEP2, BACC1, ZC3H12C, SLC37A2, EIF4EBP1, LAG3, NFE2L3, PIGS, PELI1, C16orf86, IDH2, TRIM36, CDC73, PIK3AP1, TMEM268, IL16, CALCRL, GRINA, PNPT1, PRR29, AVL9, SLC35A2, KIAA0408, RBCK1, KIAA1958, ARHGAP11A, MAD2L1BP, NLRC4, COXFA4L3, COX17, TLR6, CD69, HGF, KIAA0753, BCL2A1, CPNE5, IVNS1ABP, LACTB, NFKBID, PKD2L1, TPRG1L, IFI35, GRAMD1A, ATP6V0A1, ULK2, TRIM22, BTN2A2, ADTRP, RIF1, NFKBIE, ANKZF1, TCN2, RMND5A, KCTD15, SNX6, TLR10, SH3TC1, CYLD, EGR2, ING1, GADD45B, KLF3, CD300LF, FAM8A1, LIMK2, RNF144B, TK2, IL15, KDSR, MGLL, BLVRA, PABIR3, HELZ2, CLIC1, RBM11, SCN1B, AMER1, ENC1, ATG16L1, IRAG2, TAP2, PNRC1, MT2A, LRRC8A, LAMP3, ARMC7, SAT2, PSMA4, PISD, PFKFB3, ZYG11B, FAM216A, TSLIG3C, SCML4, ZC3H12D, ARHGAP1, ADORA2A, PDZD8, DAG1, SLAMF7, ZC3H4, UPB1, KBTBD3, ZNFX1, KHDRBS1, ZNF318, DUSP6, CATSPER1, REST, SERPINB1, FBXW2, ACOT9, CNPPD1, RGS13, RAB3D, SELENOK, NDUFA9, OR2B11, SLC25A28, PML, FLCN, IRF1, DUSP5, IL36G, CBR4, AIM2, SWT1, ARHGAP35, AKAP10, NSFL1C, NFKBIZ, SHROOM3, CYB561D1, TFEC, LTA, GPR137, AMBRA1, DOT1L, BAZ1A, NECTIN2, ZBTB34, ATF5, HLA-DOB, REEP4, TINF2, CKAP2, FGD2, B3GNT2, CDKN1A, RAD51AP1, PRKAR1A, TSEN54, NOD1, ZNF18, MAP2K6, YEATS2, WDR37, CD33, ZFYVE26, DERL1, LIF, PLXNB2, LY6E, VCAN, ZNF792, SP110, GPR34, AQP9, TNFAIP6, MUC1, TRAF4, TCF4, GPR171, ZFP36, NABP1, NFKBIA, FNDC11, ARL5B, NPRL2, FAM124B, LAP3, KLHL18, WARS1, ZC3H7B, SQLE, AGO1, SYK, ZNF398, MANSC1, ABHD10, DNAAF1, ZNF776, ACSL1, MFSD2A, SLC9A8, DHX57, BMAL2, RORC, PRKAG2, KIAA0232, TAP1, PLK3, CEP19, ATP10A, S1PR1, LAT2, STAP1, TNFAIP2, PXT1, EDEM1, ANKRD22, UNC119B, PTTG1, GMPR, SSB, SLC37A1, SQOR, CELF2, RASGEF1B, TRIM65, SEMA4B, SFTPD, MEGF9, ARL3, IPCEF1, SLC46A3, SAMSN1, ARID4A, RETREG2, TNIP1, BCL3, TIPIN, RUSC2, GCNT2, PAFAH2, ADPRH, HESX1, ATP5IF1, ZKSCAN4

Column: pnas.2015855118.sd05.xlsx-GARD_4_ape-Hg_gene_id
Genes (384): BTN2A2, PRKAR1A, IDH1, ADORA2A, ASGR1, PAFAH2, KHDRBS1, SLC7A5, EGR2, LIMK1, BICD2, CDC42EP2, LPIN2, ST3GAL6, NSFL1C, HPS3, DHX57, CYB561D1, ARHGAP17, TMEM268, EVI2A, RASGEF1B, FNDC11, TSPAN16, LRRC8A, GLI1, SCML4, ZNF18, ENC1, CSRNP1, SLC37A1, TRIM65, FAM124B, ZC3H4, ELK4, CDKN1B, CEP63, PLK3, SP110, IKBKE, OR52P1, TAP2, EIF4EBP1, SKP2, DUSP5, NPRL2, DENND4A, KLF3, SEMA4B, NFKBIA, PEF1, CD69, PRKD2, HIVEP2, CDK2, FIBP, PTTG1, CYLD, KDSR, TCN2, KLHL21, NFE2L3, FGD2, BTG2, DUSP6, ARID4A, TNFAIP6, ZNF106, ANKRD22, REEP4, RIF1, ZNF48, RORC, NT5C3A, PRKAG2, RTP4, KIAA0232, ARMC7, BAZ1A, MCOLN2, IL1B, NDUFA9, VAMP1, NEK8, SLC35A4, IPCEF1, IRF1, TNFRSF8, TK2, EDEM1, ALDH1A2, ZYG11B, CXCR1, TLCD1, IL1A, LACTB, RASSF3, SH3TC1, STX10, MTF1, MAP2K6, LAP3, N4BP1, HGF, B3GNT2, CLIC1, KCNK6, GPR34, TLR6, ADGRE1, SLF1, RPS6KA4, SPATA13, ATG16L1, NFKB1, LAT2, PNPT1, GPR171, SNX21, PRR29, PABIR3, ZNFX1, ARHGAP19, COX17, KIAA0408, ANKRD39, SQLE, CEP19, ARL5B, SLC22A16, MUC1, GRINA, ATF5, RBCK1, TIGD3, BCL3, STAP1, NFKBIZ, CD300LF, LY6E, ANKZF1, ASRGL1, ZBTB34, KLHL18, SIRPB2, WDR37, TAGAP, CASP7, OR2B11, TRAFD1, AKAP10, SERPINB9, PISD, B4GALT5, TFEC, ZBP1, DOT1L, GPR84, KYNU, FCHO1, GPR137, MANSC1, PML, NFKBID, ADAD2, PFKFB3, RRBP1, IDH2, PELI1, SYK, IVNS1ABP, IL15, CDC73, PIGS, SLC37A2, RGS13, SAMSN1, COXFA4L3, ING1, ST14, IL16, ACSL1, BLVRA, BMAL2, SAT2, NOD1, CBR4, SUFU, KIAA0753, LAG3, C16orf86, NECAP2, SLC46A3, LAMP3, HABP4, SNX6, CD83, WIPI2, VCAN, ABCD1, ABCA6, ZNF776, BCAP29, MAPRE2, NEXN, EGLN1, PDK4, PNRC1, CPNE5, PDE4B, AQP9, S1PR1, GADD45B, PSMA4, TBC1D2, RETREG2, HIVEP1, ACOT9, NCKAP5L, CNPPD1, NECTIN2, PRR5, CALCRL, ODF2L, TRIM22, SLC9A8, REST, SLC25A28, CKAP2, DNAAF1, PIK3AP1, ATP10A, PLXNB2, ADTRP, LIF, HNRNPLL, ULK2, HELB, LDLR, AIM2, RAD51AP1, RBM11, ARL3, PSMA2, TRIM36, SERPINB1, FAM216A, GAB3, PFKFB2, FNTB, MGLL, SHROOM3, ZFYVE26, PHC2, RNF166, SLAMF7, SLC35A2, PKD2L1, SCN1B, TSC22D2, RNF113A, PXT1, CLIC4, TRIM5, NFKBIE, GTF2B, TLR10, MAD2L1BP, ARHGAP1, HESX1, ARHGAP11A, EIF1, SNN, PI4K2A, KLHDC8B, MEGF9, CD48, SPATS2L, YEATS2, CATSPER1, SFTPD, KCTD15, FAM8A1, DHX15, FLCN, AGO1, KBTBD3, HPN, CDKN1A, GCNT2, FAM53B, TMEM126B, KIAA1958, DAG1, FBXL5, TSLIG3C, TPRG1L, ATP5IF1, TCF4, ARHGAP35, IRF2, BST2, ZNF318, LTA, ATP6V0A1, CENPN, MYOF, RUSC2, IL7, MT2A, TRAF4, FGD6, RAB3D, WARS1, GMPR, RBBP6, AMER1, BRCA2, TAP1, PTGER4, TINF2, AMBRA1, KCNE3, FBXW2, UNC119B, IL36G, SAMD9L, HDGF, ABHD10, PDGFRL, NATD1, UPB1, SWT1, IRAG2, NLRC4, ZFP36, TNFAIP2, ARSK, TIPIN, MAP3K8, EGR3, MFSD2A, LIMK2, ZNF792, SLC30A4, ADPRH, SLC1A3, LIPM, IFI35, TNIP1, DERL1, ZC3H7B, CFL2, RMND5A, SQOR, ZC3H12C, ZC3H12D, DCP1A, SSB, YME1L1, PRF1, CELF2, ZNF398, RNF144B, ST3GAL2, RBM8A, UBE2E1, HELZ2, HLA-DOB, NABP1, PDZD8, RAB3GAP1, ELMO2, ZC3H12A, BCL2A1, CD33, SELENOK, ZKSCAN4, CMC2, LFNG, GRAMD1A, AVL9, BACC1, TSEN54

Column: pnas.2015855118.sd05.xlsx-GARD_24_ape-Ensemble_gene_id
Genes (219): PFKM, SMPDL3A, CMTM4, DRAP1, EPB41, SRBD1, CPM, TMEM126B, LGMN, ITGAM, SLC24A1, ACOT9, KIAA0232, FRY, MNDA, ARHGAP9, FCHO1, PARP3, LYVE1, ARSG, NFE2, CXCR1, NLN, SLC44A1, MEGF9, PAICS, MASTL, STARD3NL, PSMA1, CXCR2, MAP4, PLVAP, LRRC51, SEC14L1, GMEB2, MMP25, RNPEPL1, MYADM, RALGPS1, AGO1, ITSN1, IQCE, CAMKK1, PRKCB, DEF8, VAC14, RNF144B, CEP63, TMEM268, ZNF704, PDGFRL, SLC9A1, TLR6, SFRP5, POLQ, PSEN2, CR2, ZFYVE26, SPPL2A, PBX2, SSB, MAP3K3, CCDC88B, ANXA9, TP73, CTSL, CNPY3, KRT72, SAMD9L, TM6SF1, ZBTB34, ADTRP, RAPSN, DHX34, MYO1F, BTN2A2, KRT73, SPINT2, CRACD, DNAAF1, ATOSB, NDEL1, GTF2B, CHST7, SLC1A4, NIN, FAM8A1, GATM, CSF3R, C16orf86, ANXA5, LAMTOR4, PYCARD, RASGRP2, CKLF, ITGAX, TLCD1, GLIS2, LGALS3, MAN2A2, MTHFD1L, CREB5, PTTG1, KIAA0753, PRKCZ, ZYX, PARVG, HOMER3, CAMP, ST14, RASGRP4, SEH1L, AIM2, ANKRD22, IRAK2, CBR1, GPBAR1, RASAL3, PRR5, AMBRA1, TYK2, NECAB2, RAB3D, NOS3, TRAPPC14, STK38L, HHEX, SLFN14, ACBD4, MT2A, RGL2, NBEAL2, NDST1, TSPAN33, CBFA2T3, PYCR1, CDC42EP2, COTL1, PIK3CD, CSTF3, MPPE1, YEATS2, IRF4, MOSPD2, MYO1E, JPH2, CELF2, MLF2, CPPED1, SLC25A43, RASSF2, RAB37, IL6R, PBK, SULF2, SELENOI, CCL13, ARNT2, DLG5, NGFR, NTNG2, STRN4, PADI4, CCDC146, RAB10, MINDY1, PDLIM1, IRAG2, BTBD19, HVCN1, KLF3, MGLL, TFEC, FNIP2, RNF141, CACNB4, TMC8, IL7, ZNF467, SLC9A8, PLCH2, SHD, B4GALT5, GPR162, ADGRE1, ARHGEF4, FCN1, PLEKHM1, SORCS3, CAPG, CDC25A, OXER1, MYO9B, PRKAG2, SRGAP3, STAT6, KBTBD8, AOC2, STX10, LIPM, C12orf42, PHOSPHO1, MRPL44, DTNBP1, THBS3, GUCY1A1, HPN, CD48, ANKRD34B, SLCO5A1, HLA-DOB, GLMP, SCFD2, CDYL2, ABCD1, HBG2, ANKRD29, FCER1G, ABCA3

Column: pnas.2015855118.sd05.xlsx-GARD_24_ape-Hg_gene_id
Genes (221): ST14, EPB41, PRKAG2, ZBTB34, ARNT2, CPPED1, SLCO5A1, FAM8A1, IL7, DRAP1, ZFYVE26, CCDC88B, VAC14, HBG2, SPINT2, IRAK2, KLF3, ANXA5, NDST1, THBS3, ATOSB, RNPEPL1, SSB, CEP63, SAMD9L, NECAB2, CAMKK1, IRAG2, MGLL, MYADM, ADTRP, SEC14L1, FCHO1, TP73, PAICS, CHST7, KIAA0232, ITSN1, CNPY3, COTL1, SHD, STK38L, ZYX, HOMER3, AGO2, PRKCZ, PTTG1, TM6SF1, CDC25A, MAP3K3, ANXA9, LIPM, NLN, TMEM268, GATM, FNIP2, RNF144B, STRN4, DEF8, PADI4, CXCR2, MNDA, PFKM, ANKRD29, TFEC, MINDY1, SEH1L, ANKRD22, STX10, ITGAX, HLA-DOB, PARVG, SLC44A1, TLR6, NDEL1, CACNB4, TMC8, IQCE, RASGRP4, FCER1G, SLC9A1, SPPL2A, PBK, BTBD19, LRTOMT, PIK3CD, STARD3NL, POLQ, FRY, NFE2, SORCS3, IRF4, ABCA3, PSMA1, TMEM126B, DNAAF1, GLMP, MAP4, GPR162, ARSG, ABCD1, MEGF9, ARHGAP9, PDGFRL, GMEB2, SLFN14, STAT6, BTN2A2, NTNG2, CREB5, PLCH2, MMP25, MRPL44, CSF3R, CDC42EP2, IL6R, SCFD2, CAPG, FCN1, LGMN, SELENOI, CTSL, PHOSPHO1, LAMTOR4, ZNF704, RGL2, CD48, RAPSN, AMBRA1, RAB10, GPBAR1, ACBD4, ITGAM, PYCR1, CSTF3, MT2A, CCDC146, AOC2, MYO9B, NBEAL2, CBR1, CMTM4, KBTBD8, SLC24A1, KRT72, MYO1E, B4GALT5, KRT73, ACOT9, LGALS3, YEATS2, CAMP, JPH2, PARP3, PLVAP, OXER1, TRAPPC14, RALGPS1, PLEKHM1, CCL13, NIN, CR2, MASTL, SLC25A43, SULF2, NOS3, AIM2, ARHGEF4, GTF2B, HVCN1, RAB3D, MLF2, MPPE1, ADGRE1, GLIS2, NATD1, PRKCB, AGO1, CXCR1, NGFR, CPM, SFRP5, C12orf42, SMPDL3A, SLC1A4, HPN, CDYL2, RASGRP2, CELF2, HHEX, CKLF, RASAL3, KIAA0753, ZNF467, SRGAP3, MYO1F, DLG5, PRR5, SLC9A8, DHX34, C16orf86, DTNBP1, PDLIM1, MAN2A2, GUCY1A1, SRBD1, LYVE1, TLCD1, MTHFD1L, RAB37, CRACD, TYK2, PBX2, PYCARD, RASSF2, ANKRD34B, MOSPD2, TSPAN33, CBFA2T3, PSEN2, RNF141

Column: pnas.2015855118.sd05.xlsx-LPS_4_AAM-Ensemble_gene_id
Genes (92): PTPA, TNFRSF21, CASC3, MED17, DHX40, FOS, ZDHHC17, CLCF1, METTL6, FAS, KANK3, PTH1R, TCEANC2, ASB7, ZMIZ2, NHSL1, SLK, ARHGAP31, EVA1C, ZCWPW1, MEPCE, L3HYPDH, PLEKHJ1, GFPT2, CDADC1, POLB, CHST15, ITPRID2, RO60, ZCCHC8, TULP4, COLQ, APLP2, FAM8A1, CPEB3, SLC26A9, CMTM7, MCAM, GOLGA5, CEP350, MYH14, STXBP3, ABCG4, SLC22A4, SIGLEC5, TIMP1, WDR19, GLRB, UHRF2, ELF2, PLEKHG5, TUB, STAMBP, BEND5, RAB9A, ZNF687, DAXX, SYNGR2, IPPK, DYNLT2B, CXCL1, EMP3, DHRS3, AMDHD1, EAF1, CCDC57, NMNAT3, MGAT4A, RPIA, ITPRIP, RAB5IF, PANX1, ENTPD7, MSN, TNFRSF1B, TUT7, DYRK3, EHBP1L1, ABCD1, DCANP1, PAG1, HEPACAM2, FAM107B, HMGCL, ANKS1A, RNASE10, CREB3, ABHD6, F11R, ZNF281, WASL, LGALS8

Column: pnas.2015855118.sd05.xlsx-LPS_4_AAM-Hg_gene_id
Genes (94): CXCL1, ZCWPW1, MCAM, CEP350, HMGCL, SLC26A9, CCDC57, APLP2, BEND5, MYH14, KANK3, PANX1, GFPT2, RNASE10, UHRF2, ANKS1A, PTPA, LGALS8, F11R, SLC22A4, TCEANC2, MLLT6, SYNGR2, CLCF1, DYNLT2B, EAF1, ELF2, TUB, DHX40, NHSL1, FOS, TULP4, POLB, GLRB, PLEKHG5, CREB3, TIMP1, MED17, PLEKHJ1, ASB7, AMDHD1, ABCD1, NMNAT3, MSN, GOLGA5, MEPCE, RPIA, FAS, IPPK, ITPRID2, ZDHHC17, RASSF5, TNFRSF21, HEPACAM2, RAB9A, L3HYPDH, CDADC1, STXBP3, WDR19, DAXX, COLQ, ZNF687, SLK, WASL, EMP3, ITPRIP, TNFRSF1B, MGAT4A, ENTPD7, CHST15, CPEB3, FAM107B, DCANP1, ARHGAP31, ABHD6, METTL6, DYRK3, RO60, ZMIZ2, PTH1R, ABCG4, SIGLEC5, PAG1, EVA1C, CMTM7, EHBP1L1, ZNF281, FAM8A1, ZCCHC8, RAB5IF, DHRS3, STAMBP, CASC3, TUT7

Column: pnas.2015855118.sd05.xlsx-LPS_24_AAM-Ensemble_gene_id
Genes (205): IGF2BP3, MEPCE, GUCY1A1, CLPTM1L, KIT, ARFGAP3, WDFY2, PTPA, AOAH, RUNDC3A, CTSH, SH2D5, PCBP4, NHSL1, SDF4, POPDC2, IPPK, ZNF609, PODXL2, UNC5D, STXBP6, MPZL3, TOLLIP, FERMT3, FRYL, DENND5A, FTCD, TXNDC17, GJC3, MYO7B, ETHE1, SERPINB8, EMP3, SORT1, IMPDH1, CEP85L, TDRD6, ASPRV1, SYK, CYP39A1, NT5DC1, AZIN1, CD82, CDHR2, NOD1, SCAMP3, LGMN, ZMIZ2, FLOT2, SCAMP5, CYP3A5, ADAM9, ATP6V0C, MED11, TNNT2, CMTM7, RET, OSMR, RO60, CP, AMDHD2, SLC22A4, TP53BP2, EPX, ATP10B, TMTC4, CTSC, SENP7, ALDH2, MYBPHL, DRC7, SLC15A3, RAB7A, TMEM212, CYB561, ARHGEF6, GDPD1, OSBPL8, PSTPIP1, DNASE1L1, ARF4, GNG4, NQO2, MAP3K6, KCNT1, FPR2, GFOD1, RELT, ATOSA, SLC35A4, RAB9A, NT5M, PLD6, LPCAT4, IGSF10, SRA1, TNFAIP3, SLC45A3, KAT2A, SELENOP, BIRC3, LRRC25, STIM1, MKNK1, MAGI1, CNPY2, MACROH2A1, ATP6V0D1, FARS2, PSTPIP2, KLHL36, SCIMP, MRC2, CPEB3, CEP85, SENP2, CREB3L1, ABCC4, GOLIM4, COPRS, ANP32A, SLAMF9, ESYT1, PIK3R5, RPS6KC1, TPST1, ADGRA2, RAD9B, NOL4L, ADM, IL21R, RALGAPA2, CXCL6, EDN1, ARHGEF28, GPC1, PRRT4, EDAR, GPR108, SERPINB2, MYRF, RRP36, NCAM1, FHIP2B, MXD4, TRIM14, TMEM138, RBM44, AKT3, NXPH4, SYN1, GGT7, OR6N1, ABCA2, CCL22, ANKZF1, DAAM1, ZDHHC14, TEKT2, CCNF, PGLYRP4, ABR, MYH3, ITGA9, SLA, CEPT1, GAS7, COCH, APBB3, FAS, BLVRB, NIPSNAP3B, PPP1R35, IGSF8, EIF2AK3, TM7SF3, EIF2AK4, TARBP1, DUS2, MROH7, SUPT4H1, ALCAM, LAMB3, RCVRN, NINJ2, NTN4, PSMD4, CXCL1, NRXN2, LILRB4, FAH, ICOSLG, SYNGR2, RAB3A, GLRB, SP4, SLC25A27, STARD10, ING5, TNIP2, EPHX2, ABCB6, CHRD, EAF1, METTL6

Column: pnas.2015855118.sd05.xlsx-LPS_24_AAM-Hg_gene_id
Genes (206): NT5DC1, AKT3, TP53BP2, TRIM14, ALDH2, RAB9A, IPPK, APBB3, STIM1, ANP32A, ABR, TM7SF3, ASPRV1, TNFAIP3, ANKZF1, LILRB4, CXCL6, NINJ2, RELT, PGLYRP4, FAS, DNASE1L1, GPR108, CLPTM1L, GDPD1, ATP6V0D1, ABCB6, MYBPHL, CCNF, KAT2A, CCL22, FERMT3, STXBP6, CTSC, NT5M, BLVRB, ABCC4, ARHGEF28, SENP7, EDN1, SERPINB2, EDAR, MPZL3, NOD1, NHSL1, PLD6, PTPA, FTCD, NRXN2, IGSF10, KIT, CTSH, CPEB3, LAMB3, FRYL, MRC2, CNPY2, RPS6KC1, SLC15A3, CYB561, OSMR, TXNDC17, NIPSNAP3B, ZNF609, EAF1, IGF2BP3, KCNT1, SLC35A4, EIF2AK4, PSTPIP2, SRA1, SYNGR2, AOAH, POPDC2, OSBPL8, SYN1, COPRS, RAD9B, METTL6, PRRT4, MED11, ARFGAP3, ADM, TOLLIP, SCIMP, FLOT2, SDF4, NOL4L, PIK3R5, MYRF, SYK, TMTC4, CYP3A5, MACROH2A1, ABCA2, LPCAT4, RO60, CEP85, CREB3L1, SCAMP3, ICOSLG, MXD4, GUCY1A1, ITGA9, CMTM7, SLC22A4, SLC45A3, GJC3, STARD10, ALCAM, LGMN, EIF2AK3, CEPT1, FAH, SERPINB8, PSMD4, UNC5D, KLHL36, CYP39A1, SLA, SENP2, ATP6V0C, MYO7B, ETHE1, CP, LRRC25, ARF4, FPR2, GOLIM4, IL21R, IMPDH1, RAB3A, RALGAPA2, WDFY2, RBM44, CEP85L, GFOD1, RRP36, NCAM1, ING5, ATP10B, GLRB, TARBP1, TPST1, FARS2, MROH7, TDRD6, SH2D5, DRC7, ESYT1, CHRD, SORT1, TNIP2, SCAMP5, CD82, IGSF8, SUPT4H1, MYH3, TMEM138, CDHR2, PPP1R35, ZDHHC14, SLAMF9, SELENOP, ADAM9, PODXL2, MAP3K6, PCBP4, AMDHD2, MAGI1, SP4, OR6N1, DUS2, TMEM212, TEKT2, NQO2, MKNK1, DACH1, RET, GGT7, NTN4, ZMIZ2, EMP3, RCVRN, RUNDC3A, TNNT2, EPX, PSTPIP1, FHIP2B, DENND5A, CXCL1, NXPH4, MEPCE, GAS7, COCH, ATOSA, ADGRA2, ARHGEF6, EPHX2, BIRC3, GPC1, SLC25A27, RAB7A, DAAM1, AZIN1, GNG4

Column: pnas.2015855118.sd05.xlsx-GARD_4_AAM-Ensemble_gene_id; pnas.2015855118.sd05.xlsx-GARD_4_AAM-Hg_gene_id
Genes (20): RO60, JUN, RIPK3, ATP6V1A, TTC21B, MPHOSPH10, VDAC3, ABHD6, ZNF281, HIRA, PARP15, IL32, EMC8, CORO2A, GM2A, NUCKS1, MEPCE, MED17, MN1, AMPH

Column: pnas.2015855118.sd05.xlsx-GARD_24_AAM-Ensemble_gene_id; pnas.2015855118.sd05.xlsx-GARD_24_AAM-Hg_gene_id
Genes (48): LMO7, SHROOM4, AMDHD2, LGALS8, MKNK1, PGAP2, SLFN5, CDC25C, KY, CORO2A, PON2, HEXA, GNG4, RHBDF2, GCKR, SECTM1, ATP6V1B2, PEAK1, MPP1, LRRK1, MX2, CABP5, CYB561, NR5A2, PARP15, MED17, HKDC1, SUPT4H1, CD300A, DHRS9, PLXNA1, TRIM35, KAT2A, GPC1, TMEM255A, CD300LF, MYO7B, ZDHHC14, RAB44, PLAAT2, SHC1, SLC18B1, POR, IGFBP4, USP45, PODXL2, ALDH3A2, GM2A

Column: pnas.2015855118.sd09.xlsx-LPS_4_human_DRSG_higherRes-Ensemble_gene_id
Genes (498): STK26, SLC1A7, AP4M1, GLIS3, ALDH1A1, PRDM5, CXXC5, SDSL, PNPLA1, ULK2, SEMA3A, ZNF540, IFFO1, CNNM2, LSR, DGKZ, IRF8, VIPR2, C3, ENHO, SLC22A1, CLEC4F, OPRL1, PDE6G, LRRC45, ANKRD42, SGPP2, HLF, HAMP, PRR12, DAPK2, DRAM1, IL22, MYBPC3, PDE4DIP, PARD6A, LSS, SUOX, CDK5, PPP4R2, NUDCD1, AVPI1, SIRPD, LPAR2, PER1, CPXM1, BHLHE40, MYC, ZNRF1, BMPR2, CFB, INSC, IL15, TRIM46, NUAK1, CA4, ZFP64, RWDD2A, OLFM1, DAAM2, PODN, SCPEP1, TRAF4, OLFM2, JAK2, PSMD5, CLEC12A, CCNA1, NDST2, CACNA2D3, NUB1, RNF152, CRTAP, EMILIN2, RHOU, QSOX1, CARD9, BRCA2, PDE6C, GPD2, CALHM2, SOCS2, VPS8, THAP2, SPAG6, PCID2, CRYBA1, TMT1A, PDLIM2, TBC1D30, SOS1, RAP1GAP2, FAM184A, DOK1, DPEP2, AOC1, SPINK1, CCRL2, RASSF1, CNPY4, CFAP92, SLC10A1, DOK4, SLC16A12, CRIM1, KLF6, SNX16, PIM1, PLB1, SHROOM1, IGSF9B, ITGAL, MPZL1, PALLD, TTYH3, PLEC, CD79B, ATP6V0E2, CCDC86, CSRNP3, PLEKHG7, C5orf58, FAM114A1, CKAP4, TSEN54, PRSS22, BACE1, SMAD7, FADS1, CFAP54, AIDA, MARCHF3, AMPD2, FAM78A, KDSR, COL13A1, EXOSC4, NSUN7, B4GAT1, RASGRP3, WNK1, SLC19A1, MAGI3, CCN3, SEMA4C, SAMTOR, SCARB1, FAM177A1, LAMA3, MYD88, ITGB4, FNDC3B, CRYL1, SH3GLB1, TNS3, SLC4A10, RBMS1, PIGS, QTGAL, PTMS, ATP6V1A, ERBB2, S1PR1, EPHA4, GRAMD1C, AQP3, SIT1, CBX8, STX12, RAB3C, LIN54, FBXL8, SLC30A1, GRK2, SLC52A1, GASK1B, NLRC3, WT1, ABI3, PLXND1, N4BP3, TIGD3, ORAI2, GAA, FAM124A, CHAC1, SLC71A1, SLC39A5, ZBTB10, CARS2, NSG1, PRR11, SLC27A1, KYAT1, ACTN1, CYP2S1, APBB1, SIRPG, GCHFR, TLE1, TIPE3, AKAP5, AKR1C3, COBL, CLDN9, MAGEF1, CHIT1, SPECC1, AMIGO1, NMUR1, CDC7, P2RX7, SLC6A13, C1QTNF1, FEZ1, ADGRG1, P3H2, SNPH, TBC1D10C, GPC3, GALK1, NUAK2, RBPMS2, KIAA0040, IFI44, SPON2, TRPM6, P2RX4, IRF4, FBLN2, RASSF6, CCM2L, LRP3, LMO2, PUS3, HSPA13, TRIM8, ST14, SEMA3C, CD3G, FRMD7, DLEC1, UBASH3B, ROGDI, RGS14, ZNF296, PPP1R12B, MEX3A, TTLL4, GPR153, NLN, IL13, ADAMTS5, FBN2, PGM5, DSC1, INKA2, OASL, LPL, UCN, EPHB1, RANBP3L, SLC12A8, ANKRD39, NR5A2, PIGA, VSIR, MXD4, ZNF792, TEX14, PALD1, MAPK3, MIA3, PREX2, UBALD2, PSD3, PGPEP1, SLC2A9, TAF4B, TRIM65, EIF1B, HLA-DMB, CAT, LAMB2, TMEM200A, CFAP46, OSR2, FGL2, RUSC2, CCDC200, ARK2C, PLA2G4A, B4GALT4, BRPF3, P3H4, F10, MOB3A, C14orf132, GJB6, CD27, TMEM45B, RASSF7, CNDP2, DBP, ATF3, SPR, PROC, NDUFA9, PDYN, CEP135, ZNF385A, PLEKHG3, GPR155, LTA, MAPRE3, PRDX4, CD86, CAVIN3, SMCO4, CTNNBIP1, P2RX1, CCR5, TRIM7, PLEKHH3, TRADD, TSSK3, SMG7, OXSR1, PLCB4, ELOVL7, WDR31, CASP7, SETD7, TSPAN4, CACNB4, AKT1S1, CD302, HPCAL4, FHOD1, TCFL5, MN1, GALNT14, LRRC20, RAP2C, BPGM, TRIM35, AUTS2, HOXA5, ITGA6, SCUBE1, ARL3, DACT1, ENPP5, F2RL1, RANBP2, CLIC3, ANTXR2, RB1, CHRNA6, UBXN10, CLCN1, SCIMP, VAMP1, ZNF441, EEIG1, PGAP1, MGST2, TBC1D10A, CD1D, DLG5, ITPKB, TTC39A, TMEM204, STAC, RPH3A, SWT1, ZNF30, SLC16A5, WDR81, TOX2, NOXA1, LGR6, FAM174A, EHMT2, DHCR7, AHR, TSPAN5, IFNG, WNT5A, CD80, CCDC112, RGL1, EIF4EBP1, PRPS2, TSHZ1, ENDOD1, DNER, RPS6KA4, RARRES1, GZMB, SORBS3, ZNF641, TMEM126B, PIGX, ZCCHC18, PLEKHM3, SNAI3, EXOSC9, AIFM3, L3MBTL3, ADPRS, MAML2, CAMKK1, GK, RNF166, CASP5, SRF, HYAL2, TMEM54, PYGL, TXNL4B, FNIP2, HAS1, SEMA6A, TMEM62, GPR180, ALDH2, CHSY1, LUZP1, RTN4R, FSBP, ORAI3, ELF4, PDE1B, DNAH8, ATF5, EPHA1, SPAG8, MTARC1, CDC42EP5, INSIG1, RAB5A, CSRP2, LCK, NEMP1, DMKN, PHACTR1, TNFAIP8, ADPRH, SP110, TP53INP2, ALKBH4, VSIG1, EDARADD, KLHL14, CRIP2, TTC38, TMEM268, CH25H, TBC1D8, SIGLEC15, INSR, GRAMD4, C1orf122, TMEM63C, FADS2, HOMER3, MCTP1, GSTA4, DNAJB5, NPRL2, TOM1, TUBB6, ABTB2, SFT2D2, ACER1, SIN3B, WNT7A, SULF2, TCF7L2, TFCP2L1, CD300LF, QPCTL, HEG1, CARD8, SLC16A1, PDE1C, WARS1, LTBP2, MKNK2, CLEC12B, MARVELD1, ASGR1, NUDT16, CDKN2C, CLEC10A, RNASE4, EPHB3
